Paper: PMC12785920
Source: Rummagene, which extracts columns of genes from supplementary tables. Genes are given as human symbols even where the study used another organism, and not in the table's order.

Column: ijms-27-00342.nxml-Table_3-Protein_Name_and_Inhibitors
Genes (11): MAP1LC3A, OMA1, BCL2L13, FUNDC1, AMBRA1, UBE2N, SMURF1, BNIP3, YME1L1, OPA1, PHB2

Column: ijms-27-00342.nxml-Table_5-Protein_Name
Genes (6): ATF5, DDIT3, GDF15, PALM2AKAP2, FGF21, WASF1
